Paper: PMC12733187
Gene lists read by software from the paper's tables and supplementary files (Rummagene). Names were converted to human gene symbols, whatever the organism studied; row order is not kept.

Column: genes-16-01433.nxml-Table_2-Refractive_Group
Genes (7): GUCY2D NYX BEST1 FBN1 RS1 CNGA3 TRPM1
